Source: Rummagene, which extracts columns of genes from supplementary tables. Genes are given as human symbols even where the study used another organism, and not in the table's order.

Genes (15): PLCG2, APOL1, ZNF730, C1S, GREM2, SERPING1, LYL1, DMRT1, ARHGAP45, TMEM176B, TMEM176A, MFNG, RIPK3, TMEM273, ADA2
Column: medi-100-e25008.nxml--Gene
Caption: Based on the **1**  Univariate Cox regression analysis resultsPLCG2APOL1TMEM176BMFNGLYL1TMEM176ARIPK3SERPING1ARHGAP45C1STMEM273ADA2DMRT1ZNF730GREM2

Paper: PMC7982206
